Paper: PMC12322210
Gene lists read by software from the paper's tables and supplementary files (Rummagene). Names were converted to human gene symbols, whatever the organism studied; row order is not kept.

Column: 41598_2025_13687_MOESM1_ESM.csv--x
Genes (561): ACACA, ACLY, ACO2, ACSL3, ACTB, ACTC1, ACTG1, ACTN4, ADAM17, ADSL, AGK, AGO2, AHCYL1, AIFM1, AJUBA, AKAP1, AKAP8L, AKT1, ALB, ALDH2, ALDH7A1, ALDOA, AMBRA1, ANXA1, ANXA2, ANXA5, APAF1, APP, ARHGEF1, ASNS, ASS1, ATAD3A, ATG12, ATG14, ATG16L1, ATG2A, ATG5, ATG7, ATM, ATP2A2, ATP5IF1, ATP6V1A, AURKA, BAG2, BAG3, BAK1, BAX, BBC3, BCL2, BCL2L1, BCL2L11, BECN1, BIRC2, BLVRA, BNIP3, BNIP3L, BSG, CA2, CAD, CALR, CAND1, CANX, CAPN1, CAPN2, CAT, CAV1, CBL, CCT2, CCT3, CCT4, CCT5, CCT8, CD55, CDC27, CDC34, CDK1, CDK8, CDKN2A, CFL1, CHD4, CHEK2, CHUK, CKB, CLINT1, CLU, CNN3, CPT1A, CREB1, CS, CSDE1, CSK, CSNK2A1, CSNK2A2, CTBP1, CTBP2, CTNNB1, CTNND1, CTSK, CTTN, CUL1, CUL2, CUL3, CUL4A, CUL4B, CUL5, DARS1, DCD, DDB1, DDB2, DDX3X, DDX5, DDX6, DGKE, DHX15, DHX9, DKC1, DLD, DNAJA1, DNAJA2, DNM1L, DNM2, DNMT1, DPYSL3, DSG2, DSP, DUSP1, DYNC1I2, EDC4, EEF1A1, EEF2, EFTUD2, EIF2AK2, EIF2S1, EIF2S2, EIF3E, EIF4A1, EIF4A3, EIF4G1, EIF4G2, EIF5B, ELAVL1, ELP1, EMD, ENO1, EP300, EPPK1, EPRS1, ERO1A, EWSR1, EXOSC10, FASN, FBL, FBXW7, FECH, FH, FKBP8, FLNA, FLNC, FLT3, FMR1, FOXO3, FSCN1, FTMT, FUNDC1, FXR2, G3BP2, G6PD, GABARAP, GALK1, GANAB, GAPDH, GCLC, GFAP, GLS, GLUD1, GLUL, GNAS, GPD1L, GPI, GPS1, GRHPR, GRN, GSK3A, GSTP1, GYS1, HACL2, HADHA, HDAC1, HDAC2, HDAC3, HDAC6, HDLBP, HIF1A, HILPDA, HK1, HK2, HMBS, HMGB1, HNRNPA1, HNRNPA2B1, HNRNPA3, HNRNPAB, HNRNPD, HNRNPL, HNRNPM, HNRNPU, HNRNPUL1, HP1BP3, HPRT1, HRAS, HSP90AA1, HSP90AB1, HSP90B1, HSPA1A, HSPA1B, HSPA2, HSPA4, HSPA5, HSPA8, HSPA9, HSPB1, HSPD1, HTRA2, HUWE1, HYOU1, IDH1, IDH2, IGF1, IGF2BP1, IGF2BP2, IGF2BP3, IGF2R, IGFBP3, IKBKG, IL33, ILF3, ILK, IRAK1, IRF3, ITPR2, JMJD6, JUP, KEAP1, KIF11, KPNA6, KPNB1, KRAS, KRT1, LAMP2, LDHA, LDHB, LGALS1, LGALS3BP, LMNA, LONP1, MADD, MAGED2, MAOA, MAP1LC3A, MAP1LC3B, MAP2K1, MAP2K2, MAP2K3, MAP2K7, MAP3K7, MAPK1, MAPK14, MAPK3, MAPK8, MAPK9, MAPKAPK2, MARCHF5, MAT2A, MATR3, MBNL2, MCL1, MCM3, MCM6, MCM7, METTL3, MFF, MFN2, MIF, MOV10, MRE11, MRPL37, MRPS7, MST1, MT-ND6, MTA2, MTOR, MUC1, MYH9, MYO1B, NAA10, NAMPT, NAXE, NBN, NDRG1, NDUFS2, NEDD4L, NFE2L2, NFKB1, NLRP3, NME1, NONO, NOP2, NPEPPS, NR4A1, NRF1, NUCLEOLIN, OGT, OPA1, P4HA1, P4HA2, P4HB, PARK7, PARP1, PC, PCBP1, PCK2, PCNA, PDHA1, PDK1, PDK3, PDP1, PFKL, PFKM, PFKP, PGAM1, PGAM5, PGD, PGK1, PGM1, PGM2, PHB1, PHB2, PIN1, PINK1, PITRM1, PKM, PLCG1, PLOD2, POLR1C, POR, PPARGC1A, PPIB, PPP2CA, PPP2R1A, PPP3CA, PPP5C, PRDX1, PRDX6, PRKAA1, PRKAA2, PRKACA, PRKAG1, PRKCD, PRKDC, PRKN, PRMT1, PRMT5, PRPF19, PRPF6, PRPF8, PSMA7, PSMB2, PSMB5, PSMC1, PSMC3, PSMC4, PSMC5, PSMC6, PSMD1, PSMD11, PSMD12, PSMD13, PSMD14, PSMD2, PSMD3, PSMD4, PSMD6, PSMD8, PTBP1, PTEN, PTGES3, PTPMT1, PTPN1, PTPN11, PUS1, PYGL, RACK1, RANGAP1, RBBP4, RBBP5, RBBP7, RBM14, RCAN1, RELA, RFC2, RHOA, RHOT1, RHOT2, RIGI, RNF31, ROCK2, RPA1, RPL11, RPL13, RPL13A, RPL14, RPL18, RPL19, RPL24, RPL27A, RPL28, RPL3, RPL34, RPL4, RPL5, RPL7, RPL8, RPL9, RPLP0, RPS12, RPS14, RPS23, RPS27A, RPS4X, RPS6, RPS8, RPSA, RPTOR, RRM1, RTF1, RTN4, RUVBL1, SAE1, SCD, SCO2, SDCBP, SDHA, SELENBP1, SENP3, SEPTIN9, SESN2, SFPQ, SHC1, SIAH1, SIRT1, SIRT2, SIRT3, SKP1, SKP2, SLC12A2, SLC16A1, SLC25A1, SLC25A10, SLC2A3, SLC7A11, SMAD2, SMAD3, SMARCA4, SMARCA5, SMC1A, SNCA, SNRNP200, SOAT1, SPATA18, SPHK2, SPTLC1, SQSTM1, SRC, SREBF1, SREBF2, SRPK1, SRPRB, SRRM2, SRSF1, SRSF3, SRSF6, SSRP1, STAT3, STIM1, STK26, STK4, STOM, STRAP, STUB1, TAFAZZIN, TBL1XR1, TBL2, TCP1, TES, TFE3, TFRC, TGFB1, TGM2, TIGAR, TJP2, TNF, TOMM20, TOMM40, TOP1, TP53, TRA2B, TRAF6, TRAP1, TRIM28, TRIP11, TSC2, TUBA1A, TUBA1B, TUBB, TUBB3, TUBB6, TUG1, TXN, UBA1, UBA52, UBAP2L, UBB, UBC, UBE2D1, UBE2D2, UBE2D3, UBE2N, UBQLN1, UBXN1, UCHL1, UGDH, UGP2, ULK1, USP15, USP33, USP47, USP8, VCAM1, VCP, VDAC1, VDAC2, VIM, VTN, WARS1, WDR26, WDR77, WRNIP1, WWOX, XIAP, XPO1, XRCC5, XRCC6, YBX1, YME1L1, YTHDC1, YTHDF2, YWHAB, YWHAG, YWHAH, YWHAZ, ZC3H18

Column: 41598_2025_13687_MOESM2_ESM.csv--TF
Genes (40): BHLHE40, BRD2, CDK9, CEBPB, CREB1, CTCF, CTCFL, E2F1, EGR1, ELF1, ERG, ETS1, ETV1, FOXA1, GABPA, HNF4A, KMT2A, MAX, MITF, MYC, NELFA, NFKB1, NFYA, NFYB, NRF1, POLR2A, RAD21, RUNX1, SMC3, SP1, SPI1, STAG1, SUPT5H, TBP, TEAD4, USF1, USF2, YY1, ZEB1, ZNF143

Column: 41598_2025_13687_MOESM4_ESM.csv--RBP
Genes (41): ALYREF, CHTOP, CPSF1, CPSF6, CPSF7, CSTF2, CSTF2T, DHX36, DHX9, ELAVL1, EWSR1, FIP1L1, FUS, G3BP1, HNRNPA2B1, HNRNPC, IGF2BP2, IGF2BP3, ILF3, LIN28B, METTL1, NUDT21, PTBP1, RBM10, RBM15, RBM15B, RBM7, RBMX, RNPS1, SCAF4, SCAF8, SOX2, SP1, TARDBP, U2AF1, U2AF2, UPF1, YTHDC1, YTHDF1, YTHDF3, ZCCHC14
